Gene lists read by software from the paper's tables and supplementary files (Rummagene). Names were converted to human gene symbols, whatever the organism studied; row order is not kept.

Genes (14): CCDC39, CCDC40, CFAP184, CFAP20, CFAP263, CFAP91, DRC1, DRC10, DRC2, DRC3, DRC5, DRC7, DRC8, DRC9
Column: media-1.pdf-0-DRC_subunits; media-1.pdf-4-Unnamed_0
Caption: obtained the 96-nm repeat of the DMT at a global resolution of 3.6 Å (**Fig. S1**)

Genes (9): CCDC39, CFAP184, CFAP263, CFAP91, DRC1, DRC10, DRC12, DRC2, DRC3
Column: media-1.pdf-2-Protein_1
Caption: obtained the 96-nm repeat of the DMT at a global resolution of 3.6 Å (**Fig. S1**)

Genes (7): CCDC40, CFAP184, CFAP263, CFAP91, DRC1, DRC2, DRC7
Column: media-1.pdf-2-Protein_2
Caption: obtained the 96-nm repeat of the DMT at a global resolution of 3.6 Å (**Fig. S1**)

Genes (7): CFAP184, CFAP263, DRC1, DRC10, DRC3, DRC5, DRC7
Column: media-1.pdf-3-Protein_1; media-1.pdf-3-Protein_2
Caption: obtained the 96-nm repeat of the DMT at a global resolution of 3.6 Å (**Fig. S1**)

Genes (5): DRC1, DRC2, DRC3, DRC7, DRC9
Column: media-1.pdf-5-Gene
Caption: obtained the 96-nm repeat of the DMT at a global resolution of 3.6 Å (**Fig. S1**)

Paper: PMC10312493
